Paper: PMC3760887
Gene lists read by software from the paper's tables and supplementary files (Rummagene). Names were converted to human gene symbols, whatever the organism studied; row order is not kept.

Column: pone.0073074.s005.xls-Sheet1-Table_S2_10_consistently_selected_genes_in_breast_cancer_dataset
Caption: the fact that the network smoothing enforces the selection of correlated genes. Tables S1, **S2**  10 consistently selected genes in breast cancer dataset. (XLS)  Click here for additional data file
Genes (9): ABL1, BCL2, BCL2L1, BRCA1, EGFR, RAC1, RAF1, RB1, TP53

Column: pone.0073074.s007.xls-Sheet1-Table_S4_10_consistently_selected_genes_in_prostate_cancer_dataset_MSKCC
Caption: that the network smoothing enforces the selection of correlated genes. Tables S1, S2, S3, **S4**  10 consistently selected genes in prostate cancer dataset (MSKCC). (XLS)  Click here for additional data file
Genes (9): AR, CHUK, EGFR, EP300, MYC, PTN, SMAD3, SMAD7, TP53

Column: pone.0073074.s004.xls-Sheet1-Table_S1_10_consistently_selected_genes_in_ovarian_cancer_dataset
Caption: attributed to the fact that the network smoothing enforces the selection of correlated genes. **Tables S1**  10 consistently selected genes in ovarian cancer dataset. (XLS)  Click here for additional data file
Genes (10): AKT1, BRCA1, CLU, CTNNA1, ERBB2, FASLG, INSR, MYC, RB1, TP53

Column: pone.0073074.s006.xls-Sheet1-Table_S3_10_consistently_selected_genes_in_prostate_cancer_dataset_GSE25136
Caption: fact that the network smoothing enforces the selection of correlated genes. Tables S1, S2, **S3**  10 consistently selected genes in prostate cancer dataset (GSE25136). (XLS)  Click here for additional data file
Genes (10): AR, CHUK, EGFR, EP300, MYC, PIK3R1, PTN, SHC1, SMAD3, TP53
